Source: Rummagene, which extracts columns of genes from supplementary tables. Genes are given as human symbols even where the study used another organism, and not in the table's order.

Genes (13): DKC1 PUS1 PUS10 PUS3 PUS7 PUS7L PUSL1 RPUSD1 RPUSD2 RPUSD3 RPUSD4 TRUB1 TRUB2
Column: 12915_2025_2170_MOESM1_ESM.xlsx-Supplementary_Table_1-Unnamed_1

Paper: PMC11866714
